Paper: PMC11184261
Gene lists read by software from the paper's tables and supplementary files (Rummagene). Names were converted to human gene symbols, whatever the organism studied; row order is not kept.

Column: mmc1.pdf-33-Unnamed_0; mmc1.pdf-34-Unnamed_0
Genes (9): CD19, BTK, CCR1, CD38, TNFSF13B, TNFRSF13C, CD22, C5, IFNAR1

Column: mmc2.xlsx-Sheet_9-Unnamed_3
Genes (1086): LRFN3, MCM4, NFX1, HMGXB4, ZCWPW1, SIGIRR, PURA, CCDC120, CEP250, HERPUD2, TSHZ2, DNAJC27, SLC16A10, ANKRD28, STXBP1, RAP1A, CD6, DIP2C, LOXL2, TSHZ3, NUMB, TLK1, COPZ2, GPR19, ANAPC4, TTC23, TMCO6, PAQR8, IFIT5, CASP8, CAMK2D, ETS1, RPL17, ZNF583, RFX5, AIFM1, ABL2, DIS3L, EBF1, PLEKHH2, MCM6, ARIH2, KIF18B, KDM4C, ATF2, TERF2, ZNG1E, UQCRC2, ZNF3, ARHGDIB, TBC1D9, FHDC1, ROBO1, ARHGAP11A, HSPA5, PLLP, BLNK, ZNF263, MYADM, TRIM46, EML6, ODAD1, QPCT, ZFP91, SUPT3H, PSMB2, NAPSA, SLC22A5, NT5C2, SPRY1, DCAF8, AGK, MITF, CUL9, FNBP4, PYCR1, SYMPK, ESCO2, PRR11, FLYWCH1, PIGN, MBOAT1, ADIPOR2, ARHGEF9, ZNF823, LPXN, INO80, SPTBN1, HNRNPA1L2, N4BP1, RSAD2, COPB2, TRIM44, CAV1, CETN3, CYFIP2, PARP9, DPAGT1, DIDO1, COLEC12, SOBP, SMARCA1, FASTKD4, FZD6, HSPH1, STAT2, CCNB2, ZNF444, AKAP11, CCNJ, DLST, TSSK6, RNF144B, SLC35E2B, TMEM92, ARID1B, POGZ, ATAD3B, CUL5, NUTF2, PLXNA4, CD38, ALMS1, SLC25A3, SF1, TAF6, CXCL10, TJAP1, HERC2, SMAD3, HOMER2, COX11, GEMIN6, SRP19, CYB561D2, SYBU, LRRC20, ALDH1A2, TRO, STX2, OGFOD1, DHX30, TOB2, DAB1, WDR44, PRDX1, MMS22L, FASTKD2, HSPA9, MLLT11, FAM24B, LZTS2, POFUT2, MEOX1, MYO1E, SLC1A4, RER1, PPP1R12B, KDM5C, IFIH1, EIF3D, RNF213, TNPO2, PRMT2, PPP1R13L, MXRA7, OFD1, ZC3H12D, GNPNAT1, ANKRD13C, DRG1, ABCB7, MAML3, WDR49, ASPM, DOCK1, GDI2, NOL11, SIGLEC1, DIS3, CATSPER2, POMT1, PCCB, NAA10, ATXN7L2, MAP3K9, NR3C2, SKIC8, RPL6, FAM161A, CLSTN1, IGSF9B, TBC1D1, CHD3, ZNF638, DNAI2, VWA5A, NKD1, IGSF8, BRI3, KANK1, STAU1, PTPN4, ZNF431, RCC2, AKAP8, CENPM, EXD2, HPCAL4, RPS21, AHNAK, MOV10, PDPR, SULF2, LCK, BCL2, TEF, ZBP1, NIPSNAP1, ZBTB40, ERCC6L, TCEA2, GLOD4, TGFBR3, SENP3, DERL3, ZDHHC4, FMNL3, DNAJC13, LRRN3, RIMKLB, LMO2, RALGPS1, ANAPC1, TMEM62, STAMBP, ZNF827, MAPDA, KIF13A, KIF20A, DMD, LDLRAP1, MRPS23, BACH2, PIBF1, RPS7, CAMKK2, CORO1C, UBR3, TRAF1, CCNA2, GRK4, RNF216, ACTR3B, C21orf58, NFATC2, MBTPS1, PSTPIP2, NMT2, SLC12A2, TOX, OASL, SPOCK2, CDC6, L3MBTL1, CXXC5, BDH1, NR1D1, NLRC4, MSRA, PLXDC1, PGAM1, ZNF23, ZNF485, RFC5, SRGAP1, CENPF, NRCAM, RABGAP1, ATXN7L3B, NFIL3, NCF2, PABPC4, NCOA7, THAP1, MTHFD1, BCL11B, DMXL1, EIF3B, HLCS, ID3, CCR1, PFKFB2, SPAG8, PARP12, SHROOM4, SHPRH, IFIT1, PAIP1, GPR174, TOMM22, CLIC5, NMD3, PGP, GOLGA1, DUSP5, TFAP4, NKRF, TP53BP1, SNRNP70, KIF14, ZNF514, EZH2, ATP1B2, CDKN3, SLCO3A1, GLCE, ABHD5, ELL2, CDK10, XRRA1, DHX58, HERC5, PLEKHB1, STYK1, CRTC1, SUGP2, GIGYF2, TOP2A, DHRS3, EOMES, CSNK2A2, RAI14, KLHL32, SH3PXD2A, APOLD1, USP32, SIK1, SRRT, PSMD5, NCOA5, GRIN3A, CDK1, SHCBP1, DBR1, TXNDC9, DOLPP1, AGL, APBB2, UBXN10, ZWINT, TSKS, PSAT1, PTGR2, IFI6, TP63, TRIT1, THAP2, PRPSAP1, KIF13B, SFRP5, CAPN5, NOAZFP, ZKSCAN5, RPS27A, CD79B, CTBP2, PRKAG2, GDPD5, CORO2B, TTK, HPGDS, USP21, ATXN2L, E2F2, ICMT, B4GALT5, POLR3E, JAKMIP2, TMEM209, FHIT, ZSCAN18, SLC38A1, THADA, DTL, IFT122, PADI2, AIFM2, PLEKHG5, RIGI, POFUT1, VDAC3, CCDC92, BCL9, ACVR2A, CYP26B1, NEK3, NT5DC2, MMS19, FAM81A, PELO, CD8A, SMARCD1, NEK8, AP4E1, DECR2, ALS2CL, PRKCA, ACYP1, C6orf136, E2F7, EIF4A2, PPFIA4, JAK2, TMEM183A, CSDE1, TUBG2, NRP1, POLR2B, BZW1, SUV39H2, MRI1, ABAT, MYO1D, SCN3A, MAP4, SNX5, GALK2, NOB1, GTSF1, CKAP4, FGFRL1, HOPX, STARD5, APP, TRIM25, ARHGAP31, RPS6KL1, MYLIP, MRPS14, PSD, TMEM120B, ARHGAP29, AP1G2, ZNF318, EIF2AK2, BCLAF1, ZNF473, PRKCE, HSPA4, CACYBP, PDIA4, CDCA3, GOT2, CBFA2T2, IFIT2, RBM6, PLXNA3, ZSCAN20, C5orf24, ZNF616, ADD2, XAF1, ZNF516, ABCB6, BCL7A, TSPYL5, GOT1, FYN, PARP14, AKAP9, SPTAN1, NEURL4, SLC4A10, HELLS, RBM28, CHST10, MCM10, RBM26, TRIB1, GLIPR2, DTNA, LEF1, PIK3R3, KCTD7, NME1, ASB6, ERLIN2, ADAM19, FAM171A1, ZNF580, SIPA1L3, EEF2K, ATF7, RIC8B, EPB41, THOP1, LTA, LENG8, TMEM143, IFNGR2, TTBK2, HAS3, HUWE1, COG1, SRSF10, POLR2J3, CXCR5, TAF1D, NCOR1, PNP, SF3A3, NDEL1, SETBP1, NSD1, LRCH1, E2F8, RHAG, COQ4, NXF1, ZNF850, CYTH1, OAS2, NRF1, COQ5, FNBP1, MKS1, NCOA1, IFI27, C1orf21, SRGN, SF3B3, PRKAB1, ST6GAL1, RAB10, LIMA1, SLC15A4, ZFP2, GINS2, PRDM1, WIPF2, ADAR, FUT8, ATXN7L1, PCGF3, POP5, ELMOD3, PRRT3, SCAMP5, ARHGEF3, ARID5B, BRD2, PATZ1, TDRD3, CDCA7L, SOD1, SORT1, SLC7A1, KPNA2, TRIM14, ANK3, SRSF5, CCND2, PTCH1, MAGT1, SCNN1D, LSM14A, VRK2, MANSC1, CDK5R1, TPX2, AKT3, ATRN, NUP210, COQ10A, IPO5, MAPKAP1, TMEM63A, DDX20, POU2AF1, SOX12, MX2, KCNJ2, STMN1, CTNND1, IFI44L, NUSAP1, TRIM5, SIN3A, HNRNPF, EPB41L2, TNIK, MAP7D2, TCF19, DZIP3, MZF1, LATS2, EFHC1, PPP2R2B, GINS1, CXCR2, MAP3K7, IFITM3, CCT8, SKAP1, NBEA, TRIM73, CREBZF, CMIP, DTX3L, KAT2A, ANKH, NR6A1, GZMK, MYH10, FAM76A, PDE8A, THRB, ABCB9, HSP90B1, USP18, HDAC6, RBM19, STX1B, UNC119B, DNAJC8, MIXL1, PPP4R4, SBK1, SFMBT1, CLIP3, NMI, DAPK1, GIMAP7, ARPC2, VIT, UBTF, DGKE, NFS1, LBH, PLAA, DNAJB1, EEF1A1, IPO9, SLC41A1, MORC2, CHST15, LRIG1, ABTB3, BTBD9, CCNG1, SYTL2, CCR9, AGMAT, PNOC, PPP3CC, MTG1, DNMT3B, TIAM2, ANKRD13B, ANKRD52, RBM47, PDXDC1, WDR70, ILF2, SIRAL2, BRD7, SLC9A7, PHF1, LCMT1, CMPK2, TDRD7, MX1, ODF2, AXIN2, HOMEZ, CIAPIN1, IL18R1, PIWIL2, DSEL, IFIT3, AP2B1, TSEN2, ACTL6A, ATXN1L, SLC25A26, PAFAH2, TRAF3, MYO3B, PLSCR1, ASTN2, TGS1, CLN8, CCNC, SNX9, FKBP4, NAA25, MYC, SPSB1, ZNF582, IFT74, SCML4, ZNF202, STT3A, NAP1L4, DHCR7, POLG2, TSPYL1, MAEA, CDC5L, WDR59, ZFTA, KCNE1, L3MBTL2, MTHFS, SMARCA5, BFSP1, PAIP2, SNRPG, TMCO1, SALL2, COMMD7, SAMD9, NUP205, DTX1, MIA, ZZZ3, PRSS35, DDX60L, MOXD1, SOX5, RTP4, AKIRIN2, PHACTR4, PELP1, ITM2C, LUC7L, MCF2, SH3D19, EFNA1, ACBD6, POLD2, RBP7, IRF2, ARID3A, ZNF248, RCAN3, MED1, ZNF585B, SPMIP4, SELL, METAP1D, ZFYVE9, IVD, MTCH2, UHRF2, CDK5RAP1, RNF207, PTPRA, NTNG2, SRSF7, XPO1, METTL5, RNF212, EIF2B3, BAZ1B, SYNPO, PPM1H, CCDC93, STIL, PTK2B, CDCA2, BIRC3, STAG3, DIAPH1, ZMYND8, AMIGO2, BST2, SEC63, ATF7IP, SLC44A1, EPCIP, KDM1A, DDX1, PTMA, SNW1, SPAG16, SORBS2, CD274, UBE2T, MST1, SLC25A20, CTNNB1, CCDC85C, NANP, SLC25A45, RAB25, POU6F1, YLPM1, PNN, ILF3, CDAN1, DDX60, ZDHHC9, PARP1, ZNF678, IFT46, MAP7D3, CAT, LUZP1, ZNF75A, OSTF1, TM4SF19, SPECC1L, EPSTI1, PDE4DIP, USP47, IER3IP1, FHL1, STX1A, ZNF395, LEMD2, CNR2, ZCCHC3, ODC1, MYL5, YY1, TBC1D25, DCAF6, AEBP1, NOP58, ORC6, WDR33, TAP2, CDC25A, USP36, PTPN13, MAP3K12, RALGAPA2, PPRC1, NCALD, DUSP22, EIF4E, GPC2, UBR5, GRAP2, YIPF1, MTRFR, PARP6, MAP4K4, FAM184A, LRRC28, CIRBP, LUC7L2, DBNDD1, DCAF4, NCAPH, PLIN2, CDON, TIMP2, MANF, BTRC, NAA40, ACADSB, LYN, SAMD10, SMARCA2, TAF12, BPTF, EWSR1, SMYD3, STX11, MATR3, REXO2, RNF157, CLCN2, AVEN, DNAJA3, EPHA1, CCNT1, PRG4, PHC1, HERC6, CHST11, ARNT, GJB6, IFT27, USP53, SLC37A4, VDR, DENND2D, RAB7A, SETMAR, ENO3, SETD4, PIK3C2B, USP54, JDP2, U2AF1L4, PPP1R16B, EAF2, ARHGAP17, CHURC1, PIGL, MSRB3, MACF1, GATA3, GNL2, MDH1, ZBTB32, EXOC4, ITFG2, TRIO, WDR20, ARHGEF4, IRF4, CAND1, PHF5A, ORMDL3, HSF5, SRSF2, DNAJC18, ADNP, ZNF177, PDHA1, FAIM, IFT80, PLAGL1, GTF2F2, ISG15, CAPN14, TRAP1, WNT10B, PDGFB, IQCK, HJURP, BFAR, RPL29, TRIM71, CHD6, SMARCAL1, ARRB2, CUX2, BHLHE41, TK1, CDK16, VSIG1, ADAM12, USP28, EFNA5, RRAGA, PPIL2, CIT, SLFN12L, BCAR3, ITPKB, IMP3, DCTD, SAMD9L, CCDC57, SMAD7, MGAT4A, CAP1, HIP1R, MAML2, MCM2, ANKFY1, MLLT3, VGLL4, BUB1B, CNP, DISP1, ZNF37A, MFSD8, FANCC, IRS2, EIF4B, FAM86B1, AIM2, TRAPPC2, ACSL5, M6PR, PTAFR, NARF, ZBED6, DENR, FAM135A, PHLDA3, RGMB, HIBADH, CD8B, STXBP4, SP100, REPS2, TGIF1, SCARB2, ATP2B4, IL21R, DIS3L2, HSP90AB1, YIPF3, ABLIM1, CNTNAP1, ITK, AGA, PDIA6, CYP4F22, BCL2L13, LRRFIP2, DDX27, TRAM2, TGFA, DNAJC25-GNG10, SEL1L3, MN1, FAN1, RCSD1, NEK2, GMNN, NPAS2, PRPF3, SLC2A1, VCAM1, NRBF2, UBE2D2, ITGA6, SLC26A8, PACSIN1, C2CD2, ZNF831, ZNF652, PML, S1PR1, CTTNBP2, MTA3, KRT23, PAIP2B, DDX50, PHACTR2, RGS2, MEPCE, PTPRS, BASP1, FBXW8, EIF5, TRAF3IP2, ZNF714, RDH13, MRPS10, RAB33A, CDH1, TRIM74, CDR2, LRRC14, DPPA4, ZWILCH, KIF3B, CENPT, CFH, BEND3, FICD, IFI44, ZNF532, ZNF608, ZNF782, ATP1A1, RASSF2, MBD1, MRPL48, ERCC3, KIT, SLC20A2, CDC45, DSP, BLMH, S100A13, RAD54L2, SIRAL1, PMS2, KLHL29, STAT1, KCNMB4, PHLPP2, ETFA, PRUNE2, LPAR5
